Paper: PMC6883628
Source: Rummagene, which extracts columns of genes from supplementary tables. Genes are given as human symbols even where the study used another organism, and not in the table's order.

Column: 13059_2019_1866_MOESM2_ESM.xlsx-Table_S10-Genes_list_in_Brown_module
Caption: young (5, 6, 6, and 6 years old) and 3 aged (16, 17, and **2**)  Additional file 2. Supplementary Tables S1–S10
Genes (500): RNF25 ANKRD9 NR1H3 RPP25 KIFC3 ENO3 NIPSNAP3B MPND RNF123 HAMP NES NDE1 SPSB3 SLC25A1 PLCD1 CHST12 PPP1R35 FOXO4 SNX15 MIGA2 FUNDC2 MAP1A PHF23 SLC38A10 ACAA1 BNIP1 CYB5A ARHGAP23 GJB6 SDHD ADORA2A IRF7 GMFG PHKG1 NR2F6 ESAM ENGASE TSPAN15 C1QTNF1 ACOT8 UNC119 TBL3 CD34 TRIM29 SH3BP2 PLXNB1 DNTTIP1 MCM3 NUBP1 RPUSD2 TMEM187 SIPA1 CXCL14 NFKBIE CRYBB3 TPD52L1 CIAO2B IFI35 BST2 HEBP2 RPS27 CD82 ZFAND2B TEDC1 P2RY6 RASIP1 CTSF TGIF2 IFI6 VPS28 NUDT1 TP53I13 ZNF688 PEX11G GJA4 TAB1 RASGRP4 CDH22 TRIOBP PPP1R15A GAS2L1 TRIM21 PGCKA1 DMAP1 RPTOR UTS2R ATOSB SCAMP2 CUTA LRRC24 COMTD1 PPFIA3 KNOP1 LURAP1L ZNF414 FGFR1 LMF1 CBR1 ZNF205 PSMG3 CCR10 SLC25A39 EML3 SYNDIG1 MIF4GD ENG AGTRAP ZNF444 HYAL2 TRMT61A PPP4C OLIG2 SNAP47 FAM3A JUP ASB2 EZR CCDC9 CTBP2 TMT1A MTSS2 ALDH3B1 CAT DPYS BACC1 WASF2 ZBTB42 SNX33 RNF208 TRNP1 TGFB1 NICOL1 SEC14L2 NUDT18 CENPM PPIE MROH6 EGFL7 ZNF423 UROS THAP8 SLC25A19 SLC15A3 NUDT7 CTBP1 OLIG1 PRPF31 LMCD1 MYLK2 OSGIN1 OCEL1 SMAD6 LYL1 CYB561D2 ADAMTSL5 SIGIRR CORT MGARP RAB26 GPKOW OXGR1 FGR ROBO4 CYP27A1 INPP5K MFRP ALDH1L1 SLC16A11 ADAP1 GPER1 DBNDD2 SMOC1 FGFR3 SGF29 TMEM120A NPAS1 VWF SSTR3 NRM ALG3 MED11 CERS2 NOG PARD3 KCNJ8 SFXN5 GLYCTK HDHD5 FBXL18 ZNF703 ALPL GPR137 HTRA2 INO80E AIP SWSAP1 TBKBP1 FASTK ATRIP DAXX SLC25A21 TMEM205 MCTS1 TMEM258 DHRS3 MAD2L2 ARMC12 RDH13 ARRDC2 PGLS C1orf198 ALDH16A1 SLC6A9 CIMAP3 CASKIN2 MVK IQSEC3 COASY MTG1 CERCAM NEU1 PATZ1 SLC2A4 CDKN2C FAM78A SPG21 SEZ6L2 ZNF575 PRX GSTZ1 ZBTB20 ZSWIM7 TMEM216 GPRC5B ACOT6 UBALD1 ADI1 ACSS1 TUBB2B NDUFV1 SRCIN1 KCNAB2 OSCP1 NAGLU SLC39A12 UCP2 ZNF771 TMBIM1 KANK3 ZNF837 FBXO8 MSRB2 MLLT1 CYB5R1 ZDHHC4 ATP13A2 POMC SLC4A2 CPT1A FAHD2A ACVRL1 GRWD1 ABI3 PSD4 IFIT1 ZNF219 DBNDD1 QPCT TESC PEPD DEF6 MFNG ABCA2 HAPLN3 RRAS AIFM2 ALDH4A1 GDF11 ARHGEF25 FCN3 STEAP2 AURKA GNPTG TM7SF2 HOMER3 ZNF628 B4GALT7 BCKDK ABCD1 ANXA4 HSPB8 SORCS2 TOMM34 GTF3A SUGCT PPP1R3D SH3TC1 ST20-MTHFS CENPX CNTFR PKN1 RELB SHF ARMC5 PDLIM4 ARFRP1 SMG5 MYO1C FKBPL MYH13 VASP FERMT3 MMP23B IL17RC COXFA4L2 TMEM222 NPPC ARSI B3GNT7 SREBF1 TMPRSS2 SPHK1 ABHD12 CLDN10 SORBS3 ISG20 GADD45B KAT8 SYNGR2 GBP2 DOK1 FAM124B CBS MED30 CIAO3 FBXO31 ASGR1 TMEM109 SULT2B1 CCDC183 IMP4 GRID2 TSR3 SHARPIN TMEM121 NFIA ATP4A GAMT WDR83OS PTP4A3 MVB12B LFNG PLD4 NMRAL1 LRP5 LRRC32 FXYD7 TRABD2A SAMD11 AAAS ZNF787 MAD1L1 DAPK2 C19orf47 MAPK8IP3 RABEPK INF2 INPP5J ZNF408 IGSF21 RPL28 PTOV1 ADGRG1 AP1B1 LITAF PCNA LYRM4 EMID1 ZNF738 LBH CAMKK2 MSN THOC6 SCNN1D SLC35C1 C12orf71 NECTIN2 HDHD3 IL20RA MFSD12 LDHD REEP4 UXT DIPK1C PITPNM1 ZNF319 BUD31 SNX11 MAPKAPK3 HPS1 MIDN TKFC RELA RLBP1 B3GAT3 KIF19 SLC38A3 POLR1H BAG3 TRIL AKR1C1 COQ2 APBB1 TRAPPC2L PLEKHJ1 ATG2A CAMK2N2 CRHBP LGI4 ITGB5 CCDC137 CSF1 C9orf50 DPCD NXT1 GCAT PMEPA1 C1orf35 TEAD4 TACSTD2 EMC6 APOM RAB33A ACSBG1 NUDT22 CDK4 CRH LIMS2 TXNRD2 WDR45 SNX8 PALD1 NRL MRPS18A TGM2 NOTCH3 FGFRL1 CRADD LZTS2 PTDSS2 DYNC2I2 CCDC107 KLHL40 GPATCH3 LMAN2 FAM43A EPHB6 ESS2 PYM1 NDST4 ANKRD13D BRMS1 BTBD6 GSDMD HSPA12B BCAM RUVBL2 COX5A PTGES SLC3A2 GUCD1 ANAPC15 MAPKAPK2 PHPT1 PPA2 PSMG4 ATP6V1G2 IGFLR1 CRACR2B CAMKMT LAMTOR2 TPCN1 STK16 GDAP1L1 STAT4 MIER2 GSTM4 REST PRIM1 HAUS7 TTC7A ZNF579 BRSK2 LGALS3BP BICDL2 FHL2 SLC2A1 CFAP90 PPCDC ABHD4

Column: 13059_2019_1866_MOESM2_ESM.xlsx-Table_S10-Hub_genes_list_in_Brown_module
Caption: young (5, 6, 6, and 6 years old) and 3 aged (16, 17, and **2**)  Additional file 2. Supplementary Tables S1–S10
Genes (46): ARFRP1 CSF1 HEBP2 LYL1 ABI3 ARMC5 SNAP47 WDR45 SIGIRR GSDMD NDST4 DBNDD1 INPP5K MTG1 ANXA4 MROH6 OLIG1 RPTOR IGFLR1 SLC2A1 BAG3 GDAP1L1 RAB26 UCP2 SUGCT CENPM SHARPIN GUCD1 ZNF628 GPR137 C1orf198 ALPL ATP13A2 PGLS RUVBL2 SMG5 BRSK2 ACAA1 MIGA2 CPT1A SLC38A10 PPP4C CTBP1 DAXX BUD31 CTSF

Column: 13059_2019_1866_MOESM2_ESM.xlsx-Table_S10-Aged-specific_hub_genes_list_in_Brown_module
Caption: young (5, 6, 6, and 6 years old) and 3 aged (16, 17, and **2**)  Additional file 2. Supplementary Tables S1–S10
Genes (20): GADD45B ATP13A2 SHARPIN BAG3 PGLS ADORA2A CPT1A ENG RPUSD2 CSF1 DBNDD1 DAXX BUD31 CENPM GPR137 TP53I13 BRSK2 PEX11G MYO1C MIGA2
